Gene lists read by software from the paper's tables and supplementary files (Rummagene). Names were converted to human gene symbols, whatever the organism studied; row order is not kept.

Genes (17): AXDND1 CPT1C CWF19L2 FAM193A IGF2R KIF18B LAMA3 PC PCDHAC2 PLBD1 PLEKHM3 PTEN SLCO3A1 SYNJ2 TP53 UTP20 ZNF599
Column: 41598_2019_Article_56943.nxml--gene_origin
Caption: of 29 IMPs that were particularly difficult and time consuming to synthesize, called IMPs **1**  Sequences of IMPs 1–29 from a previous clinical trialPTENZNF599CPT1CAXDND1TP53SYNJ2PLEKHM3PCUTP20IGF2RLAMA3SLCO3A1PLBD1CWF19L2KIF18BPCDHAC2FAM193A

Paper: PMC6971261
